Paper: PMC4839685
Source: Rummagene, which extracts columns of genes from supplementary tables. Genes are given as human symbols even where the study used another organism, and not in the table's order.

Column: pone.0154038.s003.docx-0-Hs1_1
Caption: numbers as well as the solid tumor hotspots within these genes are provided in **S1 Table**  Content of custom targeted solid tumor panel.(DOCX)  Click here for additional data file
Genes (17): CTNNB1, EGFR, FBXW7, FGFR2, GNA11, GNAQ, KIT, KRAS, MET, NRAS, PDGFRA, PIK3CA, PTEN, RET, SMAD4, STK11, TP53
